Source: Rummagene, which extracts columns of genes from supplementary tables. Genes are given as human symbols even where the study used another organism, and not in the table's order.

Genes (5): SNAP25, DRD4, COMT, SLC6A3, DRD5
Column: archdischild-2011-300482.nxml--Gene
Caption: reported to be associated with ADHD, but only a few have consistently withstood replication (**table 2**)  Candidate genes associated with ADHD selecting the most consistently replicated findingsDRD4DRD5DAT1SNAP25COMT and antisocial behaviour in ADHD

Paper: PMC3927422
